Paper: PMC9171937
Gene lists read by software from the paper's tables and supplementary files (Rummagene). Names were converted to human gene symbols, whatever the organism studied; row order is not kept.

Column: 12967_2022_Article_3452.nxml--Gene
Caption: In the study population, 5880 somatic mutations were identified, comprising 544**2**  Different mutations between the pCR and non-pCR populations (top 8 ranking genes)RELMED23PIK3CAPTENAKT1TP53ATRKMT2C
Genes (8): TP53, MED23, KMT2C, PIK3CA, PTEN, ATR, REL, AKT1
